Paper: PMC7349092
Source: Rummagene, which extracts columns of genes from supplementary tables. Genes are given as human symbols even where the study used another organism, and not in the table's order.

Column: ijms-21-04269.nxml--Protein
Caption: for SNP effects on UA levels based on sex, confirming previously established findings [92,93,94,103,104]. **Table 2**  Reported sex differences in UA associated transporters and regulators involved in UA handlingABCG2GLUT9MCT9NPT1OAT2OAT4URAT1PDZK1HNF4αHNF4ᵧ
Genes (6): SLC17A1, PDZK1, SLC16A9, SLC22A12, ABCG2, SLC22A7
